Paper: PMC9721026
Gene lists read by software from the paper's tables and supplementary files (Rummagene). Names were converted to human gene symbols, whatever the organism studied; row order is not kept.

Column: 12935_2022_2791_MOESM7_ESM.xlsx-74_unicox_gene-id
Caption: identify RFS-related gene candidates based on the MSKCC cohort. As shown in Additional file **7**  Additional file 7: Table S7. The results of univariate Cox regression analysis in the MSKCC cohort
Genes (191): RPA3, PTTG1, WEE1, UNG, HMMR, DEK, TP53, RFC1, HNRNPD, CDC25B, EZH2, HMGA1, MCM4, MCM5, GINS3, NBN, NAP1L1, RRM2, POLE4, CDCA8, MKI67, PA2G4, TRIP13, POLA2, AURKA, SSRP1, TCF19, CDCA3, MLH1, BIRC5, NOLC1, SUV39H1, PDS5B, TRA2B, CDK4, CDKN1A, CDKN3, MYBL2, DCK, UBR7, TIPIN, AURKB, XPO1, PMS2, PCNA, CENPE, PPM1D, PSMC3IP, DIAPH3, BARD1, MRE11, CSE1L, CHEK1, SMC4, GINS1, ANP32E, CCNE1, TMPO, RFC3, BRCA2, NASP, CBX5, PRDX4, IPO7, RPA1, HMGB3, ZW10, KIF2C, CKS2, STMN1, MXD3, LMNB1, CENPM, MYC, PSIP1, SNRPB, CDKN1B, ASF1A, PLK4, CDKN2C, TIMELESS, MTHFD2, SPAG5, KIF22, PRPS1, NUP153, RNASEH2A, UBE2T, KIF4A, NOP56, MCM7, FASTKD4, LBR, USP1, PLK1, TOP2A, WDR90, RANBP1, PPP1R8, ATAD2, E2F8, RBBP7, DSCC1, TUBB, MCM3, AK2, SMC6, DNMT1, POP7, SPC24, POLD2, LIG1, H2AZ1, EED, HMGB2, TK1, CHEK2, SPC25, PRKDC, RPA2, PAICS, DLGAP5, CTPS1, MAD2L1, TACC3, HUS1, ILF3, NCAPD2, RFC2, POLD1, DONSON, CDC20, NUDT21, SYNCRIP, SMC1A, CCNB2, MSH2, DUT, JPT1, CKS1B, MELK, ING3, EXOSC8, CDKN2A, CDC25A, GSPT1, ESPL1, RAD1, NUP107, PAN2, DCTPP1, HELLS, KPNA2, PRIM2, MCM6, SMC3, TFRC, RACGAP1, RAN, DEPDC1, CIT, NUP205, BRMS1L, MCM2, SLBP, POLE, EIF2S1, BRCA1, STAG1, DCLRE1B, NME1, KIF18B, UBE2S, ASF1B, TUBG1, CNOT9, RAD51AP1, GINS4, PHF5A, RAD51C, LYAR, SHMT1, CTCF, PNN, RAD21, RAD50, POLD3, XRCC6, H2AX, BUB1B, F2

Column: 12935_2022_2791_MOESM7_ESM.xlsx-Sheet1-Supplemental_Table_7_The_results_of_univariate_Cox_regression_analysis_in_the_MSKCC_cohort
Caption: identify RFS-related gene candidates based on the MSKCC cohort. As shown in Additional file **7**  Additional file 7: Table S7. The results of univariate Cox regression analysis in the MSKCC cohort
Genes (74): SPC24, PSMC3IP, TCF19, CKS1B, EXOSC8, STMN1, RBBP7, CDCA8, POLD2, RACGAP1, POP7, TK1, CDC25A, BUB1B, FASTKD4, MCM3, POLE, CCNE1, RRM2, BIRC5, LMNB1, HNRNPD, TRIP13, RNASEH2A, SPAG5, CCNB2, SUV39H1, EZH2, DEPDC1, KIF2C, CHEK1, RPA3, PLK4, MCM4, CDCA3, CDC25B, PTTG1, CIT, PLK1, MYBL2, UBE2T, SYNCRIP, BRCA1, CDKN2A, CDC20, TIMELESS, TACC3, ASF1B, CENPM, AURKB, UNG, CDKN2C, CKS2, DIAPH3, E2F8, HMMR, PDS5B, BRCA2, ESPL1, UBE2S, TRA2B, KIF4A, TOP2A, MCM2, RAD51AP1, KIF18B, DCTPP1, DCLRE1B, CDKN3, CENPE, GINS4, MKI67, DLGAP5, MELK
